Paper: PMC3892291
Source: Rummagene, which extracts columns of genes from supplementary tables. Genes are given as human symbols even where the study used another organism, and not in the table's order.

Column: bph0170-1676.pdf-12-Nomenclature
Genes (10): TLR10, TLR8, TLR6, TLR7, TLR9, TLR1, TLR2, TLR4, TLR5, TLR3

Column: bph0170-1676.pdf-13-Nomenclature
Genes (22): NLRP5, NLRP11, NLRP7, CIITA, NOD2, NLRP3, NLRC5, NLRP12, NOD1, NLRP8, NLRP4, NLRP6, NLRC3, NLRP13, NLRX1, NLRP14, NLRP10, NLRP1, NLRP9, NAIP, NLRP2, NLRC4

Column: bph0170-1676.pdf-24-TNFRSF3
Genes (9): TNFRSF9, TNFRSF10B, TNFRSF8, TNFRSF11A, TNFRSF4, TNFRSF10A, CD27, CD40, FAS

Column: bph0170-1676.pdf-28-Systematic
Genes (8): TNFRSF21, TNFRSF19, TNFRSF17, NGFR, RELT, TNFRSF13C, TNFRSF18, TNFRSF14

Column: bph0170-1676.pdf-28-Common
Genes (6): TNFRSF18, TNFRSF21, TNFRSF13C, TNFRSF14, TNFRSF19, TNFRSF17
